Source: Rummagene, which extracts columns of genes from supplementary tables. Genes are given as human symbols even where the study used another organism, and not in the table's order.

Genes (50): ALCAM, ANKFN1, ANO3, ANTXR2, BMPER, CACNA1A, CADPS2, CDH10, CDH20, CNTN5, COBLL1, CPNE4, CUX2, DCC, EPHA3, FSTL4, GAB1, GABRG3, GALNT13, GLRA2, GRM3, GULP1, KCND2, KCNH5, KCNH7, KCNK2, KCTD8, KIRREL3, LDB2, LINGO2, MEF2C, NCALD, NKAIN3, OLFM3, PDZRN3, RGS6, RGS7, RORB, SCN1A, SEMA3A, SLC35F1, SLC44A5, ST6GALNAC5, TENM2, TENM4, TOX, TRHDE, TRPM3, TSHZ2, VWC2
Column: 41421_2022_506_MOESM8_ESM.xlsx-Weighted_genes-Unnamed_13
Caption: and VGLL3 neuronal cell types were highly conserved in mammals (Fig. 4d; Supplementary Fig. **S7**)  Supplementary Table S7

Genes (50): ACVR1, ARHGEF28, ARL15, CAMK4, CRADD, CSMD2, DNER, DPP10, FRAS1, FRMPD4, GLRA3, GREB1L, GRIA4, GRID2, GRIP1, HCN1, IL1RAPL1, KCNAB1, KCNQ3, L3MBTL4, LIN7A, LMO3, LSAMP, MAN2A1, NKAIN2, NPAS2, NRG1, NTRK2, PARP8, PCDH15, PCED1B, PDE4B, PDE4D, PID1, PLCB1, PLCL1, PLXNA4, PRKG1, PRR16, PTPRD, RAB3C, ROBO1, SCN1A, SGCD, SH3D19, SLC2A13, SLC44A5, SPHKAP, TENM2, TMEM232
Column: 41421_2022_506_MOESM8_ESM.xlsx-Weighted_genes-Unnamed_14
Caption: and VGLL3 neuronal cell types were highly conserved in mammals (Fig. 4d; Supplementary Fig. **S7**)  Supplementary Table S7

Genes (50): ABLIM1, AIG1, ARID5B, ARL15, ATP2B2, BACH2, CAMK4, CDH2, CDHR3, CMSS1, CNTN6, DNAH6, DTNA, EPHA4, EXT1, FAM13A, FHIT, FLRT2, FRMD5, GPR137C, GPR158, KCND2, KCNN2, KHDRBS2, KHDRBS3, KIF13A, LIN7A, LRFN5, LRRK1, MAST4, MCTP1, MGAT5, NAALADL2, OPCML, PACRG, PCDH15, PKNOX2, RAD51B, RFC3, SLC39A11, SLIT1, SNTG1, SPOCK1, SPON1, ST6GALNAC3, STPG2, SYN3, TENM2, UNC13C, WWOX
Column: 41421_2022_506_MOESM8_ESM.xlsx-Weighted_genes-Unnamed_15
Caption: and VGLL3 neuronal cell types were highly conserved in mammals (Fig. 4d; Supplementary Fig. **S7**)  Supplementary Table S7

Genes (50): ACVR2A, AIG1, ARID5B, ARNT2, CDKL5, CEP112, CRADD, CSMD2, DGKB, DNM3, ESRRG, FRMPD4, GABRA2, GRIA4, GRID2, HECW1, KCNQ3, KCNQ5, KHDRBS2, KHDRBS3, KLHL4, LARGE1, LRFN5, LSAMP, MCTP1, MMP16, MTUS2, NECAB1, NEDD4L, NFIA, NTRK2, OPCML, PACRG, PCDH7, PDE1A, PDE4D, PEX5L, PTPRD, RAB27B, RAB3C, RALYL, ROBO2, SHC3, SLC2A13, SNTG1, SPOCK1, TSPAN5, UNC5C, WWOX, XKR4
Column: 41421_2022_506_MOESM8_ESM.xlsx-Weighted_genes-Unnamed_16
Caption: and VGLL3 neuronal cell types were highly conserved in mammals (Fig. 4d; Supplementary Fig. **S7**)  Supplementary Table S7

Genes (50): AFF2, AGBL1, ALDH1A2, ANTXR2, ARHGEF28, ARSJ, CAMKMT, CDH11, COL11A1, COL26A1, CPNE4, CPNE8, DIAPH2, EGLN3, ELAVL4, EPHA4, ETV6, FAM13A, GHR, HYCC1, KCNH5, KCNN2, KLHL32, LDB2, LMO4, LRRN1, MAN2A1, MAST4, NECTIN3, OSBPL3, PALMD, PARM1, PCDH19, PDE10A, PDE1C, PDGFC, PHACTR2, RORB, RSPO3, RUNX1T1, SEMA3A, SIPA1L2, SLC26A4, SOX5, SPHKAP, SYNPO2, TRPC4, UNC5D, ZEB1, ZEB2
Column: 41421_2022_506_MOESM8_ESM.xlsx-Weighted_genes-Unnamed_17
Caption: and VGLL3 neuronal cell types were highly conserved in mammals (Fig. 4d; Supplementary Fig. **S7**)  Supplementary Table S7

Genes (50): ANKRD29, ARL15, B3GLCT, BRINP1, CACNA1A, CNTN4, CNTN5, COBLL1, CPNE4, DNER, DPP10, ERBB4, FMN1, FRAS1, FRMD3, FUT9, GPR158, GRM8, HS3ST5, HS6ST3, IL1RAPL2, KCNH5, KCNH7, KLF12, KLHL32, NCALD, NRG1, PDE3B, PID1, PRKD1, PRKG1, PTPRD, PTPRT, RGS6, RGS7, ROBO1, ROBO2, RORA, SEMA5B, SGCD, SLC24A2, TANC1, THSD7A, TIAM1, TLL1, TMEM163, TOX, TRPM3, TTC39C, UNC5D
Column: 41421_2022_506_MOESM8_ESM.xlsx-Weighted_genes-Unnamed_18
Caption: and VGLL3 neuronal cell types were highly conserved in mammals (Fig. 4d; Supplementary Fig. **S7**)  Supplementary Table S7

Genes (50): ACOT11, AIG1, ASTN2, BRINP1, CCDC91, CDH18, CENPP, CEP112, CHRM2, CHRM3, CNTN6, CPNE8, DPP10, DSCAM, EPB41L3, EPHA6, ESRRG, GABRG2, GDA, GRID2, GUCY1A1, HECW1, HS3ST4, KLHL32, LRRK1, MLIP, NELL1, NHS, NR3C2, NRG1, OSBPL10, PDGFC, PDZRN4, PLXDC2, PLXNA4, PRKD1, RALYL, RANBP17, RFX3, ROBO1, RPH3A, RXFP1, SCN9A, SGCZ, SLC24A2, SOX5, ST6GALNAC3, ST6GALNAC5, SV2B, UNC5D
Column: 41421_2022_506_MOESM8_ESM.xlsx-Weighted_genes-Unnamed_19
Caption: and VGLL3 neuronal cell types were highly conserved in mammals (Fig. 4d; Supplementary Fig. **S7**)  Supplementary Table S7

Genes (50): ATP2B2, CABP1, CACNG3, CDH12, EML6, EPHA4, EPHA6, FHOD3, FRMD5, FRMPD4, GALNTL6, GPC5, GPC6, GRK3, HECW1, KCNQ3, KCNQ5, KIRREL3, LDB2, LDLRAD4, LSAMP, MLIP, MTUS2, NCAM2, NELL1, NKAIN2, NPAS3, NRG1, NRXN3, OPCML, PCDH15, PCDH7, PCSK2, PDE1A, PEX5L, PRICKLE1, PRKG1, RALYL, RCAN2, RFX3, SH3GL3, SLC24A2, SLC2A13, SLC39A11, SNTG1, SORCS1, TENM4, TNR, VSNL1, WWOX
Column: 41421_2022_506_MOESM8_ESM.xlsx-Weighted_genes-Unnamed_20
Caption: and VGLL3 neuronal cell types were highly conserved in mammals (Fig. 4d; Supplementary Fig. **S7**)  Supplementary Table S7

Genes (50): ADGRL2, CACNA1A, CDH8, CNTN5, DCC, DLC1, DOCK4, DPP10, DTNA, EPHA6, FAM13A, FAT3, FHIT, IL1RAPL1, KCNH1, KCNQ5, KHDRBS2, KIRREL3, LARGE1, LDB2, LINGO2, LRFN5, LRP1B, LSAMP, LUZP2, MAST4, NCAM2, NKAIN3, NRG1, NRXN3, PCDH15, PDE4D, PEX5L, PLCB1, PTPRD, PTPRK, RGS7, ROBO1, ROBO2, RORA, SCN1A, SGCZ, SNTG1, SPOCK3, SPON1, ST6GALNAC5, SYN3, TMEFF2, TRPM3, UPP2
Column: 41421_2022_506_MOESM8_ESM.xlsx-Weighted_genes-Unnamed_21
Caption: and VGLL3 neuronal cell types were highly conserved in mammals (Fig. 4d; Supplementary Fig. **S7**)  Supplementary Table S7

Genes (50): ADAMTS3, ADGRL2, ATP2B2, ATP6V1H, ATP8B4, BMPER, CABP1, CADPS2, CAMK4, CCDC3, CDH20, CDH22, CDH4, CENPP, DNAH6, EPB41, EPB41L3, FRAS1, GALNTL6, GRIN2A, ITGA9, ITPR1, LRFN5, MAML3, MGAT5, MPP7, NIPAL2, PAM, PCSK2, PDE3B, PDZD2, PKNOX2, PLCL1, PRKCB, PTH2R, PTPN13, RAD51B, RASGRF2, RFC3, SEMA5B, SH3GL3, SLC24A2, SLC35F3, SPOCK1, ST6GALNAC3, SV2B, SYN3, TMEM132D, TMEM179, WWOX
Column: 41421_2022_506_MOESM8_ESM.xlsx-Weighted_genes-Unnamed_22
Caption: and VGLL3 neuronal cell types were highly conserved in mammals (Fig. 4d; Supplementary Fig. **S7**)  Supplementary Table S7

Genes (50): ADAMTS16, ANKFN1, ARHGEF28, BCL2, CDH13, CDH18, CENPP, CNTN5, DAB1, DNAH6, DNM3, ELMO1, GABRA1, GABRG2, GLIS3, HCN1, IL1RAPL1, KCNT2, KIF13A, LMO3, MAST4, MTUS2, NAALADL2, NECAB1, NEDD4L, NIPAL2, NWD2, OPCML, PCSK2, PDE1A, PDE4D, PDZRN3, PKNOX2, PLCG2, PRKCB, RFX3, RGS20, RGS7, RIMS2, ROBO1, RPS6KA5, SHISA9, SLC24A4, SLC9A9, SPATS2L, SRRM4, SV2B, TEAD1, TG, ZBTB20
Column: 41421_2022_506_MOESM8_ESM.xlsx-Weighted_genes-Unnamed_23
Caption: and VGLL3 neuronal cell types were highly conserved in mammals (Fig. 4d; Supplementary Fig. **S7**)  Supplementary Table S7

Genes (50): AFF2, AKAP13, ARID5B, ASXL3, ATP6V1H, CACHD1, CCDC85A, CDH2, CEP112, CMSS1, CRIM1, CTNNA3, DIAPH2, DNAH6, DOK6, ESRRG, FHIT, FOXO1, GALNTL6, HIVEP3, KCNK1, KCNT2, KCTD8, KLHL4, LARGE1, LRRTM3, MAGI3, MTUS2, NR3C2, OPRM1, PACRG, PCDH15, PIP4K2A, PRR16, RAB3C, RGS17, RORA, SETBP1, SLC2A13, SLIT1, SNTG1, ST6GALNAC3, SYNDIG1, TMEM65, TRPC4, TRPM3, VWC2, ZBTB20, ZFPM2, ZHX2
Column: 41421_2022_506_MOESM8_ESM.xlsx-Weighted_genes-Unnamed_24
Caption: and VGLL3 neuronal cell types were highly conserved in mammals (Fig. 4d; Supplementary Fig. **S7**)  Supplementary Table S7

Genes (50): ARHGEF28, ARNT2, CCDC91, CDH4, CEMIP2, CTBP2, DAB1, DIAPH2, DNAH6, DOCK4, DOK6, DPP10, DSCAML1, ELMO1, GALNTL6, GLCCI1, GPC5, GRIN2A, IL1RAPL1, KCNQ3, KCNT2, LSAMP, NKAIN2, NOS1AP, NPAS2, OPCML, PACRG, PCSK2, PEX5L, PLCB1, PLCG2, PLXNA4, RFC3, RIMS2, SCN1A, SEZ6L, SHISA9, SLC35F1, SLC35F3, SV2B, SYN3, TBC1D4, TEAD1, TRPC4, TTC39C, UPP2, WWOX, XYLT1, ZEB2, ZFPM2
Column: 41421_2022_506_MOESM8_ESM.xlsx-Weighted_genes-Unnamed_25
Caption: and VGLL3 neuronal cell types were highly conserved in mammals (Fig. 4d; Supplementary Fig. **S7**)  Supplementary Table S7

Genes (50): ANO3, BMPR1B, CDH13, CDHR3, CHRM3, COL26A1, COL4A2, DACH1, DLC1, FHIP1A, FLRT2, FMN1, GABRB2, GABRG3, GALNT13, GAREM1, GULP1, INPP4B, MGAT5, MGST1, MOXD1, NCALD, NRG1, OTOGL, PALMD, PAM, PARD3, PARD3B, PDE1C, PDE4B, PLD5, PPM1L, PTGER3, PTPRQ, PTPRZ1, RGS6, RYR3, SLC24A2, SNTG1, SORCS1, SPATS2L, SPHKAP, TBC1D1, TENM3, TMEM132D, TMEM163, TOX3, TRHDE, TRMT9B, ZFHX3
Column: 41421_2022_506_MOESM8_ESM.xlsx-Weighted_genes-Unnamed_26
Caption: and VGLL3 neuronal cell types were highly conserved in mammals (Fig. 4d; Supplementary Fig. **S7**)  Supplementary Table S7

Genes (50): ABLIM1, ARNT2, ATP2B2, ATP8B4, BRINP1, CACNA1E, CALN1, CAMKMT, CDH18, CDH9, CDKL5, CHST11, CUX1, DPH6, DSCAM, ENTREP2, ESRRG, FRMD5, FRMPD4, GALNTL6, IL1RAPL1, ITPR1, KCNQ5, KIF13A, LDB2, LRFN5, LRP1B, LSAMP, MCTP1, MTUS2, NCAM2, NKAIN2, NKAIN3, NRXN3, NTRK2, PATJ, PCSK2, PTPRD, PTPRK, RGS6, RIMS2, RPS6KA2, RPS6KA5, SGCD, SUSD4, SYN3, TENM2, TMTC1, UNC5C, VSNL1
Column: 41421_2022_506_MOESM8_ESM.xlsx-Weighted_genes-Unnamed_27
Caption: and VGLL3 neuronal cell types were highly conserved in mammals (Fig. 4d; Supplementary Fig. **S7**)  Supplementary Table S7

Genes (50): ADAMTS3, ARHGAP18, ATP2B2, BMPR1B, CADPS2, CCBE1, CDH4, CDH7, DCBLD1, DCDC2C, DENND2A, DGKG, FIGN, GPC5, HS6ST2, HS6ST3, IGSF21, ITGA9, KCNH7, KCNK13, KCNQ3, L3MBTL4, MATN2, MEGF11, MEIS2, MEPE, MOXD1, MYRIP, NETO1, NFIB, NKAIN2, NRP2, P2RX7, PARP8, PDE4B, PPARG, PRAG1, PTPN14, SEMA3D, SEMA5B, SLC16A10, SLC4A4, SOX5, SPHKAP, ST6GAL2, TENM1, TENM3, TOX3, TTC39C, XYLT1
Column: 41421_2022_506_MOESM8_ESM.xlsx-Weighted_genes-Unnamed_28
Caption: and VGLL3 neuronal cell types were highly conserved in mammals (Fig. 4d; Supplementary Fig. **S7**)  Supplementary Table S7

Genes (50): AFF1, ALCAM, ARAP2, BICC1, BRINP3, CDH12, CDH20, CDH22, COBLL1, CPNE4, CPNE8, DLC1, ELAVL2, EPB41L4A, EPHA3, EPHA7, FAM13A, FIGN, FRMD5, GUCY1A1, INTS6L, ITGA9, ITPR1, KCNK2, KLF12, KLHL1, LMO4, MAML3, MAN2A1, MPPED2, PARM1, PELI2, PLXNA4, PPP1R1C, RCAN2, RPH3A, RPS6KA5, RSPO2, SCN1A, SEMA5B, SLC38A11, SLC4A4, SORL1, STXBP6, TCERG1L, TDO2, TEAD1, TRPS1, USP43, VWC2
Column: 41421_2022_506_MOESM8_ESM.xlsx-Weighted_genes-Unnamed_29
Caption: and VGLL3 neuronal cell types were highly conserved in mammals (Fig. 4d; Supplementary Fig. **S7**)  Supplementary Table S7

Genes (50): ACVR2A, ADAMTSL1, ARHGAP6, ASTN2, CACHD1, CTNNA3, DLC1, DOCK10, DOK6, DSCAML1, FLRT2, FOXO1, GAREM1, GPC5, GRIP1, KCTD16, LIN7A, LINGO2, LRP1B, LSAMP, MED12L, MGST1, MTUS2, NCKAP5, NHS, NKAIN3, NPAS2, NPAS3, NRXN3, NTRK2, OPCML, PCDH17, PCDH7, PCSK2, PDE4D, PEX5L, PLCB1, PTPRD, RERG, RFX3, RIMS2, ROBO2, SASH1, SFMBT2, SHC3, SHISA6, SLC2A13, SPOCK3, TMEFF2, ZFHX3
Column: 41421_2022_506_MOESM8_ESM.xlsx-Weighted_genes-Unnamed_30
Caption: and VGLL3 neuronal cell types were highly conserved in mammals (Fig. 4d; Supplementary Fig. **S7**)  Supplementary Table S7

Genes (50): ARHGAP24, CDH20, CHD7, CHST11, CTBP2, DISC1, DOCK1, DOCK5, DOCK8, DPH6, EPS8, ERBB4, ETV6, FBXL7, FKBP5, FOXP2, FRMD4B, GAB2, GLIS3, ITPR2, KANK1, KCNIP1, LDLRAD3, LPP, LRMDA, MAML2, MITF, NDRG2, NFIA, PDK4, PDLIM5, PREX2, PRKCA, PTN, RASSF8, RIN2, RUNX1, SIPA1L2, SLC1A3, SLC7A11, SMOC1, SRGAP1, TLR2, TNS3, TXNIP, UTRN, VCAN, WLS, ZBTB20, ZCCHC24
Column: 41421_2022_506_MOESM8_ESM.xlsx-Weighted_genes-Unnamed_31
Caption: and VGLL3 neuronal cell types were highly conserved in mammals (Fig. 4d; Supplementary Fig. **S7**)  Supplementary Table S7

Genes (50): AGBL1, ANO3, ARNT2, ASIC2, CABP1, CACNG3, CDH10, DGKB, DNM3, ELAVL4, EML6, FAM135B, FAT3, FHIT, FHOD3, FMN1, FNBP1L, GABRB2, GRIP1, GRM7, HDAC9, HECW1, HIVEP3, HS6ST3, ITPR1, LDLRAD4, LINGO2, LRRTM3, MAST4, MTUS2, MYO16, NDST3, NEDD4L, NIPAL2, OPRM1, PARP8, PCSK2, PEX5L, PRKG1, RGS6, ROBO1, ROBO2, RORA, SAMD3, SH3GL3, SORCS1, STPG2, SV2B, TENM2, THRB
Column: 41421_2022_506_MOESM8_ESM.xlsx-Weighted_genes-Unnamed_32
Caption: and VGLL3 neuronal cell types were highly conserved in mammals (Fig. 4d; Supplementary Fig. **S7**)  Supplementary Table S7

Genes (50): ANO3, BRINP3, CACHD1, CACNA1A, CDH8, CNTN5, COL4A1, COL4A2, CTNNA3, DOCK4, DPP10, ENTREP2, FAM135B, GPC5, HS6ST3, IL1RAPL1, KCNQ3, KIRREL3, LINGO2, LRP1B, MAML3, MEF2C, NCAM2, NDST3, NFIB, NRXN3, NTM, OPCML, PAM, PARD3, PDE4D, PEX5L, PLCB1, PTPN13, PTPRD, RGS17, RGS7, ROBO1, SH3D19, SH3GL3, SHC3, SIPA1L2, SOX5, SPHKAP, SPOCK1, SUSD4, TIAM1, VSNL1, XKR4, XYLT1
Column: 41421_2022_506_MOESM8_ESM.xlsx-Weighted_genes-Unnamed_33
Caption: and VGLL3 neuronal cell types were highly conserved in mammals (Fig. 4d; Supplementary Fig. **S7**)  Supplementary Table S7

Genes (50): CCDC146, CLMN, CLSTN2, DNM3, DSCAM, EFNA5, FAM13C, GALNTL6, GPR158, GRID2, HIVEP3, HS3ST4, HS6ST3, KCNN2, KCNQ3, LCORL, LDLRAD4, LRFN5, LRP1B, LSAMP, NCAM2, NKAIN2, NPAS3, NRG1, NRSN1, NRXN3, OPCML, PATJ, PDE4D, PID1, PLCG2, PPFIBP1, PPM1L, RAB27B, RALYL, RIMS2, ROBO2, SGCZ, SH3D19, SH3GL3, SLC39A11, SPARCL1, SPATS2L, SPHKAP, ST6GALNAC3, SUSD4, SYNPR, TMEM132D, UNC13C, XKR4
Column: 41421_2022_506_MOESM8_ESM.xlsx-Weighted_genes-Unnamed_34
Caption: and VGLL3 neuronal cell types were highly conserved in mammals (Fig. 4d; Supplementary Fig. **S7**)  Supplementary Table S7

Genes (50): ANO4, ARNT2, CACNG3, CENPP, COL4A2, DGKG, DNAH6, DOK5, ELMO1, EPB41L3, FLRT2, FSTL4, GLRA3, GPC5, GPC6, GRM1, HCN1, HHAT, KCTD1, LRRK1, MEIS2, MLIP, MOXD1, NAALADL2, NDST3, NETO1, NFIB, NKAIN2, NLK, NWD2, OLFM3, PAM, PARD3, PCED1B, PID1, PTH2R, PTPRZ1, RFC3, RNF150, SHC3, SHISA9, SIDT1, SLC9A9, SNED1, ST6GAL2, ST6GALNAC3, THRB, TMEM232, TRPC4, WWOX
Column: 41421_2022_506_MOESM8_ESM.xlsx-Weighted_genes-Unnamed_35
Caption: and VGLL3 neuronal cell types were highly conserved in mammals (Fig. 4d; Supplementary Fig. **S7**)  Supplementary Table S7

Genes (50): ACVR2A, ANO4, CADPS2, CALN1, CDH10, CDH8, CPNE8, ELAVL2, ELAVL4, EPHA5, EPHA6, ETV1, FAM135B, FAM13C, FHOD3, FNBP1L, GRIP1, INTS6L, KCNAB1, KCNN2, KCNT2, KCTD1, LCORL, MAST4, NAALADL2, NDST3, NETO1, NOS1AP, NRSN1, NWD2, PARP8, PDGFC, PDZRN3, PHACTR2, PRICKLE1, PRKCA, PTGER3, RAB27B, RNF150, RYR3, SIDT1, SLC35F1, SLIT3, SOX5, SPHKAP, SYNPO2, THRB, TIAM1, TRPC4, ZEB2
Column: 41421_2022_506_MOESM8_ESM.xlsx-Weighted_genes-Unnamed_36
Caption: and VGLL3 neuronal cell types were highly conserved in mammals (Fig. 4d; Supplementary Fig. **S7**)  Supplementary Table S7

Genes (50): ARAP2, ARHGAP10, ARID5B, ASIC2, CAMK4, CARMIL1, CCDC146, CCDC3, CDH12, CNTN5, COL19A1, DGKB, DOCK10, EDIL3, EEPD1, ELMO1, EPB41L2, FAT4, FOXO1, FSTL4, GABRG2, GLCCI1, KCNH1, KCNQ5, KCTD1, LIN7A, MAST4, MPPED2, NR3C2, NRXN3, NTM, PAM, PCDH7, PDZD2, PLPPR1, PRR16, PTPN13, PTPRD, RCAN2, RIT2, RPS6KA2, SLC24A2, SLC35F3, TBC1D1, TG, THSD7A, TMEM65, UNC5D, UPP2, ZEB1
Column: 41421_2022_506_MOESM8_ESM.xlsx-Weighted_genes-Unnamed_37
Caption: and VGLL3 neuronal cell types were highly conserved in mammals (Fig. 4d; Supplementary Fig. **S7**)  Supplementary Table S7

Genes (50): BRINP2, CABP1, CDH10, CDH12, CDH18, CLSTN2, CNTN5, CRIM1, DAB1, DPP10, DTNA, FAT3, GABRB2, GRIA4, GRM7, HECW1, HS6ST3, HTR2A, IL1RAPL1, KCNQ5, LINGO2, LPP, LRP1B, LSAMP, NCAM2, NKAIN2, NPAS3, NRXN3, NTRK2, OPCML, PCDH7, PDE4D, PEX5L, PLCB1, PPM1L, PRKG1, PTPRD, RALYL, RASGRF1, RFX3, RGS7, RIMS2, RNF150, ROBO2, SLIT3, SNTG1, SPARCL1, SRRM4, TENM2, UNC5D
Column: 41421_2022_506_MOESM8_ESM.xlsx-Weighted_genes-Unnamed_38
Caption: and VGLL3 neuronal cell types were highly conserved in mammals (Fig. 4d; Supplementary Fig. **S7**)  Supplementary Table S7

Genes (50): ADAMTS3, ADCY2, B3GLCT, BRINP2, CARMIL1, CCDC146, CCDC85A, CDH18, CENPP, CLSTN2, CNTN4, CNTN6, CRADD, DOK6, ELMO1, EPHA7, ESRRG, FNBP1L, GAB2, GPR137C, GRK3, ITPR1, KCNT2, KCTD1, KCTD8, KHDRBS3, KLHL32, LCORL, MPP7, MYRIP, NOS1AP, NTM, PDE3B, PDZRN4, PLXDC2, PPFIBP1, RPS6KA2, RUNX1T1, SEZ6L, SHC3, SIDT1, SLC44A5, SNTG1, SOX5, SRGAP1, ST6GALNAC3, TLE4, TMEM117, ZEB2, ZFHX3
Column: 41421_2022_506_MOESM8_ESM.xlsx-Weighted_genes-Unnamed_39
Caption: and VGLL3 neuronal cell types were highly conserved in mammals (Fig. 4d; Supplementary Fig. **S7**)  Supplementary Table S7

Genes (50): ADGRL2, ARHGAP10, BACH2, BRINP3, CDH2, CLSTN2, CNTN5, DAB1, DPP10, EFNA5, EPHA6, FNBP1L, FSTL5, FUT9, GPC6, GRID2, HS6ST3, IL1RAPL1, INPP4B, KCNC2, KCND2, KCNQ3, KHDRBS3, LDLRAD3, LINGO2, LRP1B, LSAMP, LUZP2, MED12L, MEF2C, MGAT4C, NKAIN3, NTM, NTRK2, OPCML, PDE4B, PRR16, PTPRD, PTPRK, RFX3, RIT2, RORA, SNTG1, SOX5, SRRM4, ST6GALNAC3, TMEM232, TMEM65, UPP2, ZEB2
Column: 41421_2022_506_MOESM8_ESM.xlsx-Weighted_genes-Unnamed_40
Caption: and VGLL3 neuronal cell types were highly conserved in mammals (Fig. 4d; Supplementary Fig. **S7**)  Supplementary Table S7

Genes (50): ADARB2, ADGRL2, CACNA1A, CACNA1E, CALN1, CDH9, CNTN4, CNTN5, CUX1, DAB1, DENND2A, DNM3, DPP10, DSCAM, EPHA6, FHIT, GNAL, GRIA4, GRIN2A, HS6ST3, IL1RAPL1, KCNH7, KIRREL3, LINGO2, LRP1B, MYRIP, NCAM2, NFIA, NKAIN2, NPAS3, NRXN3, NTM, OPCML, PDE4B, PDE4D, PDZD2, PEX5L, PTPRD, PTPRK, RGS6, RGS7, RIMS2, ROBO1, ROBO2, SGCD, SGCZ, SYN3, TENM4, TIAM1, TMEM132D
Column: 41421_2022_506_MOESM8_ESM.xlsx-Weighted_genes-Unnamed_41
Caption: and VGLL3 neuronal cell types were highly conserved in mammals (Fig. 4d; Supplementary Fig. **S7**)  Supplementary Table S7

Genes (50): ADAMTS3, CCDC91, CDH18, CLSTN2, CNTN6, COL19A1, COL25A1, EDIL3, EPHA5, EPHA6, FAT3, FIGN, GABRA2, GALNT13, GSG1L, HCN1, IL1RAPL2, ITGA9, KCTD8, KHDRBS2, LMO3, LRP1B, MAN2A1, MGST1, MMP16, NECAB1, NOS1AP, NTM, PARD3, PDE1A, PDE3B, PDE4B, PRKG1, RALYL, RIT2, SEMA5A, SGCD, SGCZ, SHISA9, SLC4A4, SPON1, ST6GAL2, ST6GALNAC5, TG, TMEM117, TMEM65, TRPM3, UPP2, VWC2, ZFPM2
Column: 41421_2022_506_MOESM8_ESM.xlsx-Weighted_genes-Unnamed_42
Caption: and VGLL3 neuronal cell types were highly conserved in mammals (Fig. 4d; Supplementary Fig. **S7**)  Supplementary Table S7

Genes (50): AFF1, AFF2, ANKFN1, ASIC2, CD36, CDH13, CDH4, CHRM3, CHST9, CPNE8, DACH1, DISC1, DSCAML1, EPHA4, FAM110B, FCHSD2, FHIP1A, FIGN, FMN1, FRMD3, GAREM1, HS6ST2, KCNAB1, KCND2, KCNH7, KLHL13, LRRN1, MATN2, MCOLN3, NTM, NYAP2, PALMD, PDGFC, PPARG, PRKG2, PRR16, PTPRZ1, RAB27B, RFX3, RNF150, SLC44A5, SLC4A4, SPATS2L, SPHKAP, SPON1, ST6GALNAC5, SUSD4, SYNPR, THSD4, TRPM3
Column: 41421_2022_506_MOESM8_ESM.xlsx-Weighted_genes-Unnamed_43
Caption: and VGLL3 neuronal cell types were highly conserved in mammals (Fig. 4d; Supplementary Fig. **S7**)  Supplementary Table S7

Genes (50): ARHGAP18, ARHGEF28, BRINP2, CABP1, CACHD1, CCBE1, CCDC3, CDH7, CMSS1, CYP7B1, DENND2A, DIAPH2, DNER, DPP10, FAM13C, FHIT, FOXO1, GLCCI1, GNAL, GRIK4, HDAC9, HECW1, LRRTM3, MGAT5, MGST1, NETO1, NFIB, NOS1AP, NRP2, P2RX7, PACRG, PATJ, PDZRN4, PLCG2, PLCL1, PPARGC1A, PTH2R, RAB3C, RAD51B, SEZ6L, SFMBT2, SIDT1, SLC12A8, SLIT1, SNED1, SPOCK3, SUSD4, TMEM132D, TRPC4, XYLT1
Column: 41421_2022_506_MOESM8_ESM.xlsx-Weighted_genes-Unnamed_44
Caption: and VGLL3 neuronal cell types were highly conserved in mammals (Fig. 4d; Supplementary Fig. **S7**)  Supplementary Table S7

Genes (50): ADGRL2, AFF1, ARHGAP10, ASIC2, ATP6V1H, ATP8B4, B3GLCT, BRINP3, CABP1, CDH9, CHRM3, CMSS1, CYP7B1, DAB1, EPB41L2, EPHA5, EPHA6, EPHA7, FAT3, FAT4, FHIP1A, GABRA1, GRIA4, HCN1, HS6ST3, KCND2, KCNH7, LCORL, LINGO2, NFIA, NFIB, NLK, NR3C2, NRXN3, NTM, NWD2, PARD3, PCSK2, PDZD2, PID1, PLCL1, PPFIBP1, RASGRF2, RGS6, ROBO1, SH3D19, SLC26A4, SLIT3, TBC1D1, THRB
Column: 41421_2022_506_MOESM8_ESM.xlsx-Weighted_genes-Unnamed_45
Caption: and VGLL3 neuronal cell types were highly conserved in mammals (Fig. 4d; Supplementary Fig. **S7**)  Supplementary Table S7

Genes (50): ADCY8, AGBL1, ANKFN1, BRINP3, CACHD1, CAMK4, CHRM3, CMSS1, CTNNA3, DNM3, DOCK4, EDIL3, ENTREP2, EXT1, GABRA2, GMDS, GPC5, GREB1L, GRID2, HCN1, INPP4B, KCNC2, KCND2, L3MBTL4, LRRTM3, LUZP2, MAML3, MLIP, NAALADL2, NDST3, NRG1, OLFM3, PACRG, PEX5L, PIP5K1B, PRR16, PTPRO, RAB3C, SAMD3, ST6GALNAC5, TENM2, THRB, TMEFF2, TMEM232, TNR, TOX3, TPD52L1, UNC5C, UNC5D, ZFPM2
Column: 41421_2022_506_MOESM8_ESM.xlsx-Weighted_genes-Unnamed_46
Caption: and VGLL3 neuronal cell types were highly conserved in mammals (Fig. 4d; Supplementary Fig. **S7**)  Supplementary Table S7

Genes (50): ADGRL2, ANO4, CACNA1E, CADPS2, CCBE1, CCDC146, CCDC3, CCDC85A, CDH22, CDH7, CMSS1, CTNNA3, ELMO1, ENTREP2, EPB41L3, EPHA6, FHOD3, GLCCI1, GPC5, GRIA4, HIVEP3, L3MBTL4, LRRTM3, LUZP2, MGAT4C, MGAT5, MTUS2, MYO16, NDST3, NFIB, NOS1AP, NRP2, PDZRN4, PLD5, PPARG, PTPN14, RAB3C, RFC3, RGS17, RGS6, SEZ6L, SLIT3, SNED1, SPATS2L, SPOCK3, ST6GALNAC3, SUSD4, TBC1D1, TENM3, TTC39C
Column: 41421_2022_506_MOESM8_ESM.xlsx-Weighted_genes-Unnamed_47
Caption: and VGLL3 neuronal cell types were highly conserved in mammals (Fig. 4d; Supplementary Fig. **S7**)  Supplementary Table S7

Genes (50): ACVR1, BRINP1, BRINP2, CACHD1, CCDC3, COL19A1, DGKH, DIAPH2, DNAH6, DOCK10, ESRRG, FAT3, HCN1, INPP4B, KCTD1, KIRREL3, LDB2, LMO3, MAST4, MCTP1, MLIP, MPP7, NECAB1, NYAP2, PALMD, PBX3, PDZD2, PLCL1, PPARGC1A, PRICKLE1, PRKCB, PTPN13, RCAN2, RFX3, RGS17, RIT2, SETBP1, SEZ6L, SFMBT2, SGCD, SHC3, SIPA1L2, SLC24A4, SLC4A4, SLC7A14, SORCS3, SUSD4, TG, TMTC1, TRPC4
Column: 41421_2022_506_MOESM8_ESM.xlsx-Weighted_genes-Unnamed_48
Caption: and VGLL3 neuronal cell types were highly conserved in mammals (Fig. 4d; Supplementary Fig. **S7**)  Supplementary Table S7

Genes (50): ADCY2, ADGRV1, ARL15, BRINP2, CAMK4, CCDC91, CDH10, CDH12, CDH9, CNTN5, CRIM1, DNM3, DOCK4, DPP10, EML6, GRID2, GRM7, HCN1, IL1RAPL1, KCNQ5, LRP1B, LSAMP, MAST4, MCTP1, MEF2C, MLIP, NCAM2, NETO1, NKAIN2, NPAS3, NRG1, NRXN3, OPCML, PAM, PDE1A, PDE4D, PEX5L, PLCB1, PPFIBP1, PTPRD, RALYL, RFX3, RGS7, RIMS2, ROBO1, ROBO2, SNED1, TENM2, TMEFF2, TMEM232
Column: 41421_2022_506_MOESM8_ESM.xlsx-Weighted_genes-Unnamed_49
Caption: and VGLL3 neuronal cell types were highly conserved in mammals (Fig. 4d; Supplementary Fig. **S7**)  Supplementary Table S7

Genes (50): ADCY2, AFF2, ARAP2, ARHGAP10, CDH13, CEMIP2, CHST11, COL19A1, COL25A1, CRIM1, DIAPH2, DOK5, DOK6, DTNA, EML6, EXT1, FAM110B, FAT4, FHOD3, GAB2, KCNN2, LRRK1, LUZP2, MAST4, NETO1, NKAIN3, NR3C2, NRP1, P3H2, PARD3, PDE3B, PLXDC2, PPARG, PRKG1, PTPN13, RGS20, RNLS, SETBP1, SLC24A4, SLC4A4, SLIT1, SUGCT, TG, TMEM117, TMTC1, TRPC4, TRPC5, TRPM3, VWC2, ZBTB20
Column: 41421_2022_506_MOESM8_ESM.xlsx-Weighted_genes-Unnamed_50
Caption: and VGLL3 neuronal cell types were highly conserved in mammals (Fig. 4d; Supplementary Fig. **S7**)  Supplementary Table S7

Genes (50): ABLIM1, ADCY8, ADGRV1, ARID5B, BACH2, BDNF, BRINP1, CALN1, CCDC91, CDH2, CRIM1, CYP7B1, DGKG, DOCK10, DOCK11, DOK5, EML6, EPB41L2, ESRRG, FRAS1, GPC5, GRK3, LINGO2, LRFN5, MAST4, MATN2, PAM, PIP4K2A, PLCL1, PTPRO, RAB3C, RGS17, RGS20, RNF150, SEZ6L, SGCD, SHC3, SLC24A2, SLC24A4, SLC35F3, SLC7A14, SLIT1, SORCS3, ST6GALNAC5, TMEM65, TRPS1, TSPAN5, UPP2, WWOX, ZFHX3
Column: 41421_2022_506_MOESM8_ESM.xlsx-Weighted_genes-Unnamed_51
Caption: and VGLL3 neuronal cell types were highly conserved in mammals (Fig. 4d; Supplementary Fig. **S7**)  Supplementary Table S7

Genes (50): ACVR2A, ADAMTS3, ADCY2, ANO3, CCDC85A, CDH10, CDH13, CDH8, CDHR3, CEP112, CHRM3, CNTN4, CNTN5, CNTN6, CPNE4, CPNE8, DNM3, DOK6, ENTREP2, EPHA6, FCHSD2, FLRT2, FMN1, GALNT13, GRIN3A, GRIP1, ITPR1, KCNAB1, KLHL32, LCORL, MGAT4C, MYO16, NFIA, NOS1AP, NRSN1, NYAP2, OPRM1, PACRG, RAB27B, RGS6, ROBO1, RYR3, SGCZ, SORCS1, SOX5, SRGAP1, TENM3, THRB, TMEM132C, TRHDE
Column: 41421_2022_506_MOESM8_ESM.xlsx-Weighted_genes-Unnamed_52
Caption: and VGLL3 neuronal cell types were highly conserved in mammals (Fig. 4d; Supplementary Fig. **S7**)  Supplementary Table S7

Genes (50): ADGRL2, ARHGAP29, ASIC2, ASTN2, BICC1, BRINP1, CAMK4, CCDC85A, CDH8, CMSS1, CNTN5, COBLL1, COL11A1, COL26A1, DCC, DNAH6, FAT3, FHIT, GPC6, GRM8, HS3ST4, HS6ST3, HTR2C, KLHL1, LDLRAD4, MGAT4C, MYRIP, NECTIN3, NTNG1, OCA2, OLFM3, PARP8, PKNOX2, PLCH1, PLXNA4, PPM1L, PTPRT, SAMD5, SASH1, SEMA6D, SGCD, SNTG1, SPOCK1, SPOCK3, TCERG1L, TRMT9B, TTC39C, UNC5D, UTRN, VWC2L
Column: 41421_2022_506_MOESM8_ESM.xlsx-Weighted_genes-Unnamed_53
Caption: and VGLL3 neuronal cell types were highly conserved in mammals (Fig. 4d; Supplementary Fig. **S7**)  Supplementary Table S7

Genes (50): ARAP2, ARNT2, BACH2, CDH10, DNM3, DPP10, DTNA, EPHA5, FCHSD2, FIGN, FMN1, FNBP1L, FRAS1, GABRG3, GPR137C, HSD17B12, IL1RAPL1, KCND2, KHDRBS2, KLF12, LDLRAD4, LPP, LRP1B, LRRK1, LRRTM3, MAN2A1, MGAT5, MOB3B, NCAM2, NECTIN3, NEDD4L, NFIA, NKAIN2, NLK, NPAS3, NRG1, NTRK2, PDE4B, PDE4D, PEX5L, PLCB1, PRKG1, PTPRD, RIMS2, SIDT1, TMEFF2, TRPM3, ZBTB20, ZEB2, ZHX2
Column: 41421_2022_506_MOESM8_ESM.xlsx-Weighted_genes-Unnamed_54
Caption: and VGLL3 neuronal cell types were highly conserved in mammals (Fig. 4d; Supplementary Fig. **S7**)  Supplementary Table S7

Genes (50): ANO4, ARHGAP6, CACNA1E, CDH2, COL4A2, CSMD2, DIAPH2, DPP10, EPHA5, EPHA6, FAM110B, FHOD3, FRMD5, FRMPD4, GPR137C, GRID2, GRIP1, GRM7, HS6ST2, IL1RAPL1, INPP4B, KCND2, KCNQ3, LUZP2, MMP16, NAALADL2, NETO1, NTM, PACRG, PCDH15, PHACTR2, PLCG2, PRKCA, RASGRF1, RGS7, RNF150, ROBO2, SEMA3D, SHISA9, SLC24A3, SLC26A4, SLC2A13, SPATS2L, ST6GAL2, ST6GALNAC5, SUSD4, TENM1, THRB, UNC5C, XKR4
Column: 41421_2022_506_MOESM8_ESM.xlsx-Weighted_genes-Unnamed_55
Caption: and VGLL3 neuronal cell types were highly conserved in mammals (Fig. 4d; Supplementary Fig. **S7**)  Supplementary Table S7

Genes (50): ADGRL2, AKAP13, ASIC2, CACNA1E, CBLN2, CDH12, CDH13, CDH18, CDH9, CHRM3, CLSTN2, CNTN4, DAB1, DPP10, DSCAM, DTNA, EFNA5, EML6, GABRB2, GRIA4, GRID2, GRK3, HS6ST3, KCNC2, KCTD16, KHDRBS2, KIF13A, LINGO2, LRP1B, NCAM2, NEDD4L, NFIA, NTRK2, PDE1A, PTPRD, PTPRK, RALYL, ROBO2, SATB2, SETBP1, SHC3, SLC26A4, SLC7A14, SNED1, SPOCK1, SRRM4, SYN3, TENM2, TMEM232, UNC5D
Column: 41421_2022_506_MOESM8_ESM.xlsx-Weighted_genes-Unnamed_56
Caption: and VGLL3 neuronal cell types were highly conserved in mammals (Fig. 4d; Supplementary Fig. **S7**)  Supplementary Table S7

Genes (50): ARAP2, ATP2B2, BCL2, BICC1, BRINP1, BRINP2, CABP1, CACNG3, CDH22, CDH4, CMSS1, COL19A1, CTNNA3, DGKG, DGKH, EPB41L3, FAT3, FLRT2, FRAS1, GABRA2, GABRB2, GNAL, GRIA4, GSG1L, INPP4B, ITGA9, ITPR1, KCTD1, LDB2, LMO3, MPP7, NAALADL2, NETO1, NLK, NRSN1, NWD2, PKNOX2, PLCL1, PRICKLE1, RGS17, RPS6KA5, SEMA5A, SEZ6L, SHC3, SLC24A2, SORCS3, TMEM132D, VSNL1, VWC2, ZFHX3
Column: 41421_2022_506_MOESM8_ESM.xlsx-Weighted_genes-Unnamed_57
Caption: and VGLL3 neuronal cell types were highly conserved in mammals (Fig. 4d; Supplementary Fig. **S7**)  Supplementary Table S7

Genes (50): ACVR1, ACVR2A, ANKFN1, ARHGEF28, ARL15, ATP2B2, ATP6V1H, BRINP2, CABP1, CACHD1, CCDC146, CCDC91, CDH2, CDKL5, DIO2, DNAH6, ENOX1, ERBB4, EXT1, FAM135B, GLRA3, GMDS, GPR137C, GRIP1, GRM1, HIVEP3, HTR2A, INPP4B, ITPR1, KCNN2, LRRTM3, LUZP2, MCTP1, MPP7, NEDD4L, NRSN1, NTM, PDE3B, PPARG, RFC3, SEMA5B, SH3GL3, SLC12A8, SLC35F1, TMEM179, TMEM232, TMEM65, TNR, UNC13C, UNC5C
Column: 41421_2022_506_MOESM8_ESM.xlsx-Weighted_genes-Unnamed_58
Caption: and VGLL3 neuronal cell types were highly conserved in mammals (Fig. 4d; Supplementary Fig. **S7**)  Supplementary Table S7

Genes (50): ADGRL2, BRINP1, CAMKMT, CCDC3, CCDC91, CDH2, CDKL5, CEP112, CHST11, CMSS1, ESRRG, FAT3, FHIT, FNBP1L, GABRA2, GRIA4, IL1RAPL1, KCNQ3, L3MBTL4, LARGE1, LMO3, LPP, MMP16, NETO1, NIPAL2, NR3C2, NRXN3, NTRK2, OPCML, PATJ, PDZRN3, PTPRD, RAD51B, ROBO1, ROBO2, RPS6KA5, SCN9A, SETBP1, SLC2A13, SLC7A14, SNTG1, STPG2, SUSD4, SV2B, TSHZ2, TSPAN5, UNC5C, UPP2, XYLT1, ZEB2
Column: 41421_2022_506_MOESM8_ESM.xlsx-Weighted_genes-Unnamed_59
Caption: and VGLL3 neuronal cell types were highly conserved in mammals (Fig. 4d; Supplementary Fig. **S7**)  Supplementary Table S7

Genes (50): ARHGAP10, CALN1, CCDC146, CDH12, CDH13, COL4A2, CSMD2, DGKG, DIAPH2, EDIL3, ENTREP2, EPHA6, EXT1, FAM110B, FAM135B, FUT9, GMDS, GPC5, GPC6, GPR158, GRIK4, GRIP1, ITGB8, KCND2, LRRTM3, LUZP2, MATN2, MEIS2, MTUS2, NYAP2, PALMD, PATJ, PCSK2, PLPPR1, PLXDC2, PLXNA4, PRKCA, RFC3, RFX3, RNF150, SEZ6L, SLC24A3, SLC35F4, SOX5, SPOCK3, TBC1D1, TENM1, TIAM1, TRPC4, XKR4
Column: 41421_2022_506_MOESM8_ESM.xlsx-Weighted_genes-Unnamed_60
Caption: and VGLL3 neuronal cell types were highly conserved in mammals (Fig. 4d; Supplementary Fig. **S7**)  Supplementary Table S7

Paper: PMC9929086 (part 6 of 11)
